Source: Rummagene, which extracts columns of genes from supplementary tables. Genes are given as human symbols even where the study used another organism, and not in the table's order.

Genes (14): ACTB, ELMO1, CASP1, WASL, VCL, CD44, NAIP, CTNNB1, U2AF2, TUBA1A, ITGB1, GLMN, MAPK14, UBE2D1
Column: mbio.02158-21-st008.docx-0-Unnamed_2

Genes (15): CS, NLRP3, PHIP, IRAK1, TNFRSF1A, TRAF6, ALPK1, GSDMD, DLAT, PDHB, MYD88, TP73, PHF6, TRERF1, TYK2
Column: mbio.02158-21-st009.docx-0-Screen_hits

Paper: PMC8689513
